Source: Rummagene, which extracts columns of genes from supplementary tables. Genes are given as human symbols even where the study used another organism, and not in the table's order.

Genes (33): AXIN1, HGF, CCL4, STAMBP, GDNF, INPPL1, PGF, NPPC, ADA, CES2, SIRT2, ADGRG1, IGFBP6, CCL11, METAP1, YES1, ITGB1BP1, MVK, ENTPD2, BANK1, PRCP, SLAMF1, LAT2, LHB, PVALB, CLEC1A, TNNI3, PLIN1, CST5, CA14, CA1, NOS3, LTA
Column: ijms-26-10943.nxml-Table_2-Olink_Panel

Paper: PMC12652421
